Gene lists read by software from the paper's tables and supplementary files (Rummagene). Names were converted to human gene symbols, whatever the organism studied; row order is not kept.

Genes (2467): ERAL1, RPL35A, CASC3, SEPHS2, ERCC8, TRPC4AP, JUNB, STYXL1, NPIPB5, RAC2, SPNS1, TADA3, CAMKK2, IGSF8, ANKRD52, COX7A2, FBXO31, FGD3, GNA15, DAP, PDLIM5, RNPC3, VCP, MAU2, PSMB7, PEA15, XRCC1, MAD1L1, NAPA, PARP6, DYNC1I2, TOX, DUSP28, ACADVL, INVS, BLOC1S4, IMP3, FAM3A, PPIF, CYP2R1, ERN1, POLDIP3, HPS1, PCLAF, RBM33, PSMA4, NRDC, PPDPF, CYBA, PIEZO1, MAP2K3, ARHGAP1, ABHD18, MKNK2, NUCLEOLIN, LSM3, HNRNPM, C1orf50, UBL7, RAB24, ZFYVE27, GMPR2, RNF11, USP22, EIF2S2, BRAT1, TPT1, MARS1, SLC19A2, MRPL43, MTLN, ZNF490, SRSF3, PLOD3, CLASRP, TP53I13, ACTB, SNX19, CD99L2, TTC7A, PLSCR3, HUWE1, XXYLT1, TOMM34, GM2A, SNAPC5, H2AC20, SHISA5, FBXW5, SASH3, AFF4, CFAP251, HMGN4, ITPR1, ZNF10, ATP5F1E, TAF6, MDN1, AUH, ABCC1, PRMT2IP, ABTB1, PDE4D, GID8, PSME3, PREP, CTNNBIP1, HNRNPL, SARAF, FCMR, INTS11, MBNL1, HNRNPA1, RPS7, YME1L1, P4HB, ZMIZ2, POLL, TRPT1, TBCA, AGTPBP1, TNIP2, B3GNT2, DGKA, H2BC18, EHBP1L1, ABHD12, MRPS25, EXOSC4, SAMD9, ZAP70, KANSL3, GDI1, NDUFA11, AKT2, PPAN, TTC24, HSPA4, MZF1, CWF19L2, RASD1, NT5C3A, PYCR2, ACSS2, CUL1, NHEJ1, STARD3NL, ATP6AP1, ACOT2, PMS1, DYNC1H1, RNASEH2A, MALSU1, FBXL20, PIK3R4, CNST, CNPPD1, FAM13B, MED6, GEM, SHARPIN, STK17B, SMARCAL1, GBF1, ABLIM1, CCDC124, DHX15, RPL13A, ARMC8, YWHAB, SNX12, OGT, ABHD10, DCTN4, RHOB, CITED2, XPO6, ACY1, FRS2, WIPI2, PEF1, PRKAR1B, CAMTA2, TMED4, ZNF880, HNRNPDL, RING1, POGZ, CTBS, EGLN2, CDR2, SYF2, TM7SF3, PRKCSH, UBE2J1, RPL23A, CD38, AP1G2, MAN2B1, DNAJB1, MEMO1, EIF4H, TMEM115, ITPK1, LAMTOR3, UHRF2, H2BC11, PCK2, STAU2, RANBP1, NME4, RNPEP, SLBP, DENND4B, TARDBP, MAGED1, BORCS8, TRAPPC9, MRPL36, ZFAND5, JAK3, SARS2, DLST, ERCC5, TRIR, ITGAV, APEH, PML, KDELR1, EPHA4, PNKP, TECR, PTPRC, TSPYL2, PRORP, CLEC2D, ZMIZ1, HM13, CAPRIN1, RP2, UBR7, POMZP3, MED4, QARS1, GADD45B, RGL1, ODF2, RAB11B, SMAD1, RPL31, PRR14, WDR1, NDUFA13, TOLLIP, SMC4, LONP2, MED15, STK16, BCKDHA, ID3, CHERP, TEPSIN, RPL27, ACAP2, TECPR1, TTC17, ABCA7, ARHGAP4, OSBPL9, TMEM165, SAC3D1, NEK7, DNAJA2, ACTN1, TUBGCP6, CIAO3, IFFO1, PEX5, NDUFB11, RPS3, HDHD3, RNF40, SNRPB2, CLEC16A, RPL22L1, PLOD1, SDF4, IGF2BP1, USP11, VAMP4, ABCD3, UBC, H1-10, KEAP1, CDK2AP2, ECH1, TMSB4X, RPL14, NFKBIA, TNIP1, PRMT3, ZNF626, SUPT7L, RPL36A, TMED10, SH3BP2, DNAJC25-GNG10, PALLD, NFATC2, MGRN1, GGT7, HSD17B11, FHOD1, CDK5RAP3, ZYX, SLC29A1, DHRSX, BANF1, G6PC3, PSMF1, SERTAD1, RPLP1, FDFT1, SCAF11, SERF2, REX1BD, DTX3, MAT2A, TGFB1, MZT2B, H4C6, PGM1, UBN1, VPS13D, RFX5, BSCL2, STAT3, STAT5A, ALG11, ALDH5A1, TMEM18, LETMD1, ZNF736, ZFAND2B, AFF1, TP53I11, BFAR, RANBP2, DDX11, HSPA1B, AHSA1, RPS6KC1, PREB, KIAA0319L, UVRAG, TMEM120A, RAB43, KDSR, GTF3C2, SLC30A5, YLPM1, YWHAZ, KDM6A, SETD1B, SZRD1, PFN1, VAMP2, SLC25A6, SERTAD2, SLC38A9, SCRN3, RACK1, ELMO1, AUP1, FAM168A, COQ2, ABCG1, GRK2, SLC16A13, UBE2E2, PNPLA2, ZNF627, ATP8A1, CDC37, IL12RB2, NSUN4, SCLY, FOXRED1, C15orf61, ECE1, AGPAT5, HTT, LUC7L2, GSTM2, HNRNPH2, MED12, GPS1, PCGF1, PFKFB3, UBA1, DDT, DHPS, PPP1R15A, RTL8A, PLEKHM1, SCAP, JAK1, UBB, ARHGAP33, TNFRSF1A, HMOX2, PANK4, DPY30, PSMA1, RBMX, TAF15, SQSTM1, PRRC2A, MAPK7, CHCHD10, RASSF1, ZDHHC3, SPIDR, KDM4C, TSC22D3, HIGD1A, NADSYN1, TERT, VPS4B, ATP5ME, PTP4A1, DGKD, HAUS7, CCZ1, COASY, LHPP, LOC102724428, H2AX, PLPP1, AASDHPPT, PTPN6, MAN2B2, ZNF846, ZNG1B, TOR3A, HSP90AA1, PHF1, RRAS2, SLC4A1AP, DCAF8, RMC1, DIP2A, TAGLN2, SSBP2, HES4, RGL2, PITPNC1, CCDC71, TBC1D8, LSM2, CIAO2A, TUSC3, RANGAP1, INAFM1, ESD, CUL5, APP, RPS4X, ERCC1, HECTD1, SLC25A13, PRR7, ZNF414, PSMA2, EAF1, ARHGAP10, NDUFV1, PLAC8, SGK1, SYK, LRRFIP1, ADGRE5, KDM5B, TPTEP2-CSNK1E, NARF, GORASP1, ANKRD27, SMIM7, ARPC1B, EPB41L5, ARPP19, CMPK2, AGTRAP, DAZAP2, CD74, SLC25A12, MTG1, GUK1, CAMK2D, PTMA, SEC13, HCFC1, TES, HSF1, CMC2, SMAP1, PLEKHG2, TMEM35B, PET100, PIM3, KRT10, DPYD, COX6A1, SGTA, TMEM123, HLA-A, VCPKMT, RPL30, NUCB1, RPL28, RANBP10, SRP19, COTL1, C12orf57, MTRR, DDOST, CAPN1, DCAF6, BHLHE40, VPS52, IGFBP7, CHIC2, LYPLA2, UBIAD1, ARHGEF7, ARSA, MOSPD3, GAK, PRR13, RGS2, COMMD3, PARP8, PTMS, MAP1LC3B, NDUFB6, PPIB, HMGN2, PPARD, YJU2B, AKR1A1, MAN1A2, CCNT1, RASL11A, TNFRSF10D, QSOX1, ALKBH7, RPN1, JUP, RPL37, PLEC, BLOC1S5, MFSD2A, SLC12A7, DONSON, AIP, DNAJC1, TMEM219, ZNF335, MTA1, BRF1, ACTR1A, MAN2C1, ATG4B, TMEM135, EIF3J, PNRC1, GNB2, MBOAT1, BTG2, FLT3LG, LTAP1, LIME1, BCL10, GARS1, MAPRE2, PIGG, ZNF875, FAU, GRINA, TRAF7, IER2, ABHD14B, WBP2, LINC02210-CRHR1, ARF1, NCAPD3, MYD88, GPAA1, TSPAN3, CHD3, TGOLN2, ZNF552, TNFSF9, VMA12, NUP58, MUS81, ECD, PLCB1, FADS2, TOP3B, PI4KA, LENG8, MED8, ATXN10, ANKRD10, ARHGAP27, PHKG1, NPEPPS, NR3C1, NADK, POLR2A, CTNNB1, CDC42, DPM1, LRRFIP2, SLC38A10, CALCRL, DGKZ, HERPUD2, CREG1, VPS18, SHC1, GLUD1, RPS3A, ASB6, RPS6KA1, NDEL1, RPS8, MED16, PNPLA6, CDK10, CRTC3, TTC4, HSPA8, RBBP6, ACACA, ARMCX5, RPL15, KDM2A, MED9, PPP3CC, RHBDD2, SPTAN1, CERK, CEP20, SIPA1, DOCK10, SF3A2, HIBADH, BET1L, MAP1S, RPL39, GTF2IRD2B, RPTOR, SPCS2, RGS3, TAP2, COQ10A, PITHD1, RNF7, ATP13A1, NOMO2, RPS12, CRELD1, PCED1A, IKBKE, RPL7A, H3C1, USP20, FOXP1, NFX1, PITRM1, CREBZF, NBPF14, TMEM87B, APOLD1, RALY, DDX19B, TBP, ORC2, SIK2, SLC25A33, YARS1, PES1, NUMA1, SPSB3, MAN2A1, ARGLU1, CKLF, COX10, UQCRC1, GPR108, IPO13, SIRT3, TMEM205, CSRNP1, PARP16, IER3IP1, STK10, AP2A1, RAB5C, IKZF2, SLC1A5, DUS3L, AHCY, NSA2, C18orf32, ENO1, IMPDH1, FLNB, TSEN54, SEPTIN2, ASL, PRKAB1, DENND6A, PDCD6IP, RAD50, RELB, STRAP, NOA1, CCS, STAM, ARPC1A, NCLN, SIGIRR, SBNO2, PABPC1, CRAT, TANGO2, USP4, AAGAB, ASXL1, UBA52, TMEM9, H1-2, ARHGDIA, DROSHA, SLC25A16, CLPP, RALGAPA1, PDCD5, PYGB, TRMT10B, CD6, SLC25A25, ADORA2A, TOMM5, APBB3, ERGIC3, SELENOW, FBXO42, MFAP3, TTC13, H4C9, EML3, TAPBP, RAB6A, CCDC18, PARP15, RPS5, TUBA1C, MAP3K11, LRRC8D, TFAP4, CLIC1, CYFIP2, CIDEB, RPS26, ZNF266, SF3A1, NRROS, PAM16, TPGS1, BECN1, AHR, TUBG2, AP1M1, PRDX3, COX6C, CIAO1, HNRNPLL, UCP2, BACH2, GPX4, LSM5, NDFIP1, PIP5K1A, AFG2B, CHFR, ARF6, RPRD1A, MBTPS1, WDR83OS, MEF2D, NHP2, SESN3, SLC3A2, COX16, MYO18A, UTP23, FOS, APTX, ZFPL1, GAB2, CANT1, PIGH, MAP1LC3B2, FASTKD1, ITFG2, TBC1D22B, PYGO2, NBPF15, ZNF574, REPS1, IL6ST, CSK, STIM1, MRPL23, PRKCD, NIF3L1, CDKN1B, MTOR, KRABD4, RBIS, KRTCAP2, VPS28, SATB1, TCEAL8, TMLHE, HDAC5, PTPN23, FOXJ3, SNIP1, B3GAT2, GABARAP, PDPR, GUCD1, MTMR14, RSBN1, ELMO2, NUP205, H2AC11, MCL1, MMS19, PRPF8, RAB2A, TAGAP, APH1A, LEMD2, MBP, ITFG1, NET1, SEPTIN1, RAB37, GLUL, TMEM94, PER1, SNF8, NR4A1, COG5, GPSM3, ADIPOR1, PCBP2, SRA1, D2HGDH, TFB1M, TRPM7, ARHGAP31, ARRDC1, SND1, UBE2F, CEP43, NPRL3, LRRC47, RAP2B, DHX30, RAB1B, FTH1, PARL, RPL17, MORF4L1, PHAF1, AIMP2, DPH7, SNRNP200, LRCH1, PIGX, LSM7, CCNB1IP1, ATP5MJ, ENC1, DHX35, IFITM1, LRRC61, H2BC7, BLTP2, TIMM21, MATR3, XPO5, DNM2, DBN1, CDK2AP1, CRTC2, CRY1, MLF2, ANKRD13D, AP4B1, UQCRB, LPAR2, TIAL1, ST3GAL1, AKR7A2, NCF1, SHMT2, FHL3, DIABLO, TRAK2, KHDRBS1, RNF4, MAT2B, ROMO1, NOP53, TMEM259, IGFLR1, RPS14, DDIT4, GPR107, PGRMC2, PTRH2, CSTF3, RPLP0, DCTN6, HSPE1, H2AC21, GNPTG, MAP3K8, HSPD1, CLN5, ZNF664, SNRPD3, SCAF1, ZNF524, IP6K1, GPI, HDAC7, RPS27L, ZFP36L1, KCTD20, SLC39A9, OSBPL3, SLC39A7, SLX1B, HACE1, ST6GAL1, ARHGAP17, RCE1, KRABD2, PSMA6, SCAF8, HCFC1R1, SEC14L1, EBPL, EOLA2, GLYCTK, ARL6IP1, VPS13B, SMARCE1, CDKN1A, DDHD2, NPC1, SCML4, PDE7B, FRG1, HRH2, EIF4B, SH3BGRL3, MAP2K5, B4GALT1, CNPY2, SF3B4, TPD52L2, USP19, THOC3, NLRC3, RPL13, SMARCA4, LAPTM5, SREBF2, JUN, MPRIP, HERC1, RPS2, TUBB4B, CMTM7, BLOC1S1, CNOT8, BTG1, RCN2, CLIC4, FLOT1, ZGPAT, ELK1, TAF1C, LIMD2, ITCH, PTPA, CTDP1, PELI1, RMDN3, CYTH1, TBC1D17, CPSF1, WASHC3, P2RX5, DENND1A, KMT2C, MBNL2, OSTF1, EEF2, POLR2J, HNRNPD, UBE2L6, EDC3, GIT2, SH3BP5, NDUFAF3, TPRA1, FOCAD, TNFRSF21, RAPGEF6, METTL17, SLC35A3, QRICH1, MRPL37, UBE2B, RBM48, ADAM15, HGS, LPP, AMPD2, NUP153, PNMA1, GAB1, RGCC, CYB561D1, RABGGTA, NOP2, BCAP31, AGPAT1, MIEN1, UBAP2L, PTBP1, BCLAF1, RPL36, PLCG1, NCBP2AS2, PFKFB4, GUSB, SOCS1, DCAF12, INTS12, RP9, RPS15, ARPC4-TTLL3, CSTPP1, ST6GALNAC4, KPNB1, BST2, PA2G4, FAM110A, SYNJ2BP, RPL4, WDR5, SDHAF1, RNF141, VPS72, PHYKPL, PI4KB, RPS19, ITK, PPP2CA, MADD, ICAM2, DHX16, BACC1, LLPH, CBX3, IFNAR2, NPIPB4, NFYC, ITM2C, CXCR4, PAN2, SMARCC2, ACBD6, PHB2, H3C11, MACF1, APBB1IP, NFKBIB, TASP1, FXYD5, TWF2, LIX1L, RECK, RPS21, MAPK1IP1L, RAVER1, PTGES3, IFT52, NOP56, N4BP2L2, SMG1, HNRNPC, RHOC, ARL15, RNF31, ARHGAP45, ARL8B, ABR, ANO6, GNPAT, ABCA1, TRAFD1, TIMM23, CUEDC2, TMBIM4, ZNF706, YBX1, LATS1, PXN, TMBIM1, INSIG1, ARPC3, RPL7, ATP10D, MRPL12, STT3A, SPG7, ALDOA, FDX1, PEX11B, ELP5, AHCYL2, NUP42, TNKS2, RPS6, CYSTM1, GGPS1, INTS1, MMP24OS, EIF4EBP3, AKIRIN2, PHKA2, RSF1, CETN2, TRAF6, MARCKS, RUSC1, AMBRA1, NME2, ARIH2, STRN4, SETDB1, KCNAB2, RHOT2, ARFGAP1, FASN, PAXBP1, HAUS4, PBX4, H2BC14, H4C3, SMPD4, MYL6, HYI, RSL1D1, SRCAP, TESC, LMBRD1, INTS9, C22orf39, ZFP36L2, SSH2, CNOT3, NBPF10, ACYP2, DXO, PIAS1, CAPN7, NBPF1, DAGLB, CLN3, COG7, RBM17, TNKS, ZBTB48, SLC61A1, IFI16, RNASEK, H3C13, NHERF1, SFXN2, COA5, SLC25A5, MTR, RCC1, EIF5AL1, RPLP2, H2AC6, SCAF4, CTSB, MINK1, ZNF800, LPIN2, PRR12, TSPAN5, SEPTIN6, MAPK8IP3, YIPF3, IRF7, TRRAP, STAT2, LPCAT4, NCKIPSD, FUNDC2, MFF, SH3TC1, RPL9, MAX, POLR2E, LIMK2, PSENEN, TRNAU1AP, PCBP1, LIN54, SUPT6H, UBE2D2, SLC75A1, VILL, PRKAR1A, CZIB, RPL29, PPP1R2, CNNM2, PPM1A, PGS1, HLA-B, UBXN11, EGR1, PIK3R5, DDX39B, RAD52, PCSK5, TIMM17B, DELE1, ATG13, USF1, SESN2, DGCR2, RWDD3, MTCH1, RNF41, PPP2R1A, LRP10, H3C10, PABPC1L, CAMKMT, ZFAND4, ETS1, NDUFA7, PPWD1, SBF1, ACAA1, LMAN1, POLM, MYO19, CPSF7, ELAVL1, LTBP4, DTNB, SLC25A35, PLA2G12A, RPS20, MDH2, SPTLC2, SLC7A6, ERV3-1, RABEPK, GYS1, NAA10, GTPBP10, GMIP, GPAT4, FYRD1, H2BC4, HK1, HBG2, AP3S2, AKIRIN1, RIC1, TMUB1, SCARB1, XPO4, CUL4A, ATP2A3, RAD23A, IL16, MYO9B, MSRB2, TCF12, THAP4, ODC1, NEMP1, TKT, SEC16A, RTF1, SKIC2, TOM1, OTULIN, C11orf71, ARIH1, POLD4, NDOR1, TRAF4, CSKMT, FRYL, UNC45A, H2BC8, EMC8, CDC25B, CDK17, DCAF7, NUTF2, SPACA9, NDUFC2, ZZEF1, CNOT2, NAXE, GPCPD1, PSTPIP1, EIF3G, GMDS, SEPTIN7, NCF4, UBE2J2, RPS27A, CSNK1D, ARMC10, SCAI, BRD4, RUSF1, PAGR1, GLG1, PSIP1, STARD7, ATP6V0C, ADSL, PIK3CD, MRPS24, GSR, TMEM131L, RC3H1, TWF1, SORL1, CD99, B2M, UQCRHL, TGFBR2, CTC1, MED29, SIN3B, KCNA3, DPP9, SRSF9, ARAP1, IRAK4, GNG2, HARS2, TMCO6, ECPAS, LIN37, RBM7, SMCHD1, TRIM22, DYM, NISCH, KGD4, RELL1, DESI1, CALHM6, RABGAP1L, STAT6, THOP1, NPDC1, RUNX1, VKORC1, POLR1H, PARP10, CAPN15, UQCR11, FAM220A, VPS51, OAZ1, ZER1, IVNS1ABP, ANXA6, SESN1, TENT2, RAB14, H2BC13, GSK3B, SYNGAP1, UBR4, CHURC1, DNAJC4, POMT1, OS9, TMEM168, PPM1M, RPP21, RPL10A, GLA, MACROD1, ZNF235, RASA3, PGLS, LMTK2, E4F1, PSMD10, SRRM2, ZNF737, TALDO1, KCTD13, GSTM1, PDF, MICOS10, ABCB8, MSN, BAIAP2, RELA, BAG6, PRKCQ, PTPRK, LMBR1, LPCAT3, SMC3, DHX36, RIOX1, PHF14, ATG9A, FTL, UBA3, CUX1, CNPY3, ABTB2, NME1, VTA1, P3H1, RPL23, ZBED6, SHQ1, RSRC2, BRWD1, RNF130, CLTC, NACA, RASSF5, ADA2, CCAR2, PMS2, PIKFYVE, TOR1B, GOT1, EEF1E1, SEC61G, RPL11, ZNF496, MAZ, IFITM3, MFNG, EEF1A1, SUN2, NINJ1, RPS17, RPL12, STK25, FLI1, DEDD, H4C8, SMG5, CD3E, NUP98, MAN1B1, CENPS, SMIM29, PKD1, GNS, DTX2, SYNJ1, NUDT3, ZC3H11A, HLA-DRB5, UBE2W, PARVB, ZNF428, ZNF596, SPI1, HBA2, NRL, NAAA, HSPH1, PGAM1, RLIM, RDX, PLD3, MYH9, FERMT3, SLC25A32, ZNF592, CEMIP2, H2AC4, RPL37A, NUP210, BABAM1, CTSD, ZNF718, SELENOH, SORBS3, UNC119, KDM2B, RPS27, IDUA, RAB28, TMEM248, TSNAX, PTBP2, MKKS, TST, SLC35F5, AP1B1, RPL34, NCBP1, CROCC, TRDMT1, RNF149, API5, PRP4K, SNRPE, SLC37A1, SECISBP2L, DCTN2, CNN2, OSBPL5, YY1AP1, USPL1, AEBP1, COP1, C11orf98, MARCHF5, LYSMD2, TNIK, FLOT2, RBAK-RBAKDN, VPS36, AFG3L2, MYADM, ZNF66, EPC1, SRP14, NR4A3, H2AC19, NRF1, MIF, EPN1, C1QBP, ZBTB45, RPL18, TAB1, LAMP1, GBA1, CBLB, GINM1, COA4, ACTR2, DHRS4, CERS2, RIN3, DDB1, PRICKLE3, SAMTOR, ZC3H3, MXD1, SERBP1, AIF1, SMG8, TSPAN14, CALR, YWHAE, ELOVL1, SCAMP4, RTL8C, OTUB1, TM9SF4, U2AF2, TNRC18, SARNP, DENND1C, RNF167, NBPF11, NDUFC1, PPP6R3, MLST8, MIGA2, COLGALT1, TAF4B, LDAF1, PDE6D, EIF3K, RASA2, RPL3, BAG3, NDUFB1, SLC1A4, RGS19, RIMOC1, PQBP1, SYNGR2, SEC24B, RELCH, PANK2, TREX1, RPL27A, PPP1R21, PPP2R5D, TIMP3, ZNF862, PUDP, SMG7, RBM14, CAMK1D, SCAMP3, CD4, RELT, GTF2H4, SMNDC1, ARF5, HES1, RNF10, AMACR, ZNF518A, COQ8A, WAS, RPS29, RIPOR1, CLSTN1, FCHO1, SECISBP2, UPF1, ACD, POLRMT, H2AC16, SLC9A8, ACOT8, RPL8, ATP5MC2, TINF2, NDUFA9, NRM, INPP5K, SYTL1, EDEM1, HEXA, FCHSD2, NREP, TTC31, ZDHHC7, H2BC12, BDH1, CCT4, YWHAH, MRPL58, FAM120B, COMMD7, C1orf52, WWP2, EML4, ETNK1, TFE3, BANP, TRAPPC5, MRPL34, LMBR1L, SNRPA, TTC39C, ARRB2, MLX, NGRN, ZNF770, ZFP36, CTSA, ZFAND3, TRIM35, MBD1, COMMD1, ENG, PAF1, SURF4, LRRC14B, TSPOAP1, IL10RB, CEBPB, NEK6, MPG, GNG5, HMGCR, PPIH, C6orf136, LMF2, EP400, ANKLE2, QTRT1, PAM, SMIM3, NSMAF, GRB2, TAF6L, PDCD6, GK, DDX5, INO80E, NBPF26, HCLS1, AKNA, RPS9, CD5, KMT2D, NACA2, SNAI1, EIF2S3, ALKBH6, MARCHF7, RPL5, G6PD, ATP2B4, HIGD2A, RASGRP2, MFSD11, GORASP2, ANKMY1, TBC1D22A, ARRDC2, RPS16, GPBP1, PEX39, PHC2, OAZ2, FLAD1, STX17, LEMD3, SDHD, METTL26, SHMT1, PMM2, PGP, POLR3C, AGGF1, EIF5, CLASP2, TAMALIN, RDH14, WSB1, RPL35, CDC42SE1, ARPC4, PDK3, USP36, UBAC2, RRBP1, EDC4, TNFSF13, ZNF585A, SKP1, PRPF3, RPL21, EMD, PPP6C, PSD4, RAB5B, GSTP1, AZIN1, NBAS, TRPV2, NCSTN, SLC44A2, ARHGAP9, LRRC59, B4GALT3, ZC3H7B, TIMM10B, PTGES2, MAFF, WASHC1, UGP2, ATP6V0A2, ABHD14A, TCTA, MKLN1, CDIPT, TXNDC11, PIAS3, FKBP1C, POLR2J3, WDR37, DCTN1, ZNF460, TLE4, ZFYVE26, VPS39, PEMT, ST8SIA4, DPH1, COA6, PGAP3, IL2RG, TCF7, CCDC85B, ABHD16A, MCCC2, STARD3, PPFIBP1, ATXN2L, SLC23A2, NLRP1, TMED5, ARHGDIB, CAMK4, KLF6, FNBP1, SNRPN, MTHFS, CHST11, HEBP2, KMT2B, WDR6, MACROH2A1, ATP5PO, SLC25A38, OXA1L, MRPL4, CCDC117, ULK3, HEBP1, SNX17, CCT8, MCUR1, HNRNPUL2, PTPRCAP, PCIF1, MEA1, KLHDC3, RPAIN, OVCA2, INF2, TOGARAM1, MON1B, PPP5C, VPS26B, FBXL5, FBXL12, EIF3F, SON, SLC30A9, TMC6, CCNI, DUSP1, BTAF1, SH2B1, RIOK3, HDAC8, NPM3, AP5Z1, GRSF1, ARL5A, YEATS2, FN3K, CRLS1, MBD6, LASP1, CALM2, VTI1A, TMEM243, TMX4, TOMM20, PARP12, MIIP, RPL32, PHKG2, H2BC17, NEK9, VAT1, TP53INP1, FCHSD1, TMEM216, XRCC5, CDK16, DCXR, TNFRSF14, FAM193B, SLC41A3, FPGS, KHDRBS2, MRPL18, EPS15L1, USP21, SMIM30, ZFP64, UCKL1, ZNF814, CHTF8, GOPC, FAM50A, NUP133, RRP12, ACOX1, ALG12, LCP2, ELOVL5, INPPL1, GCN1, HLA-C, MOB4, GTF3C5, GSTK1, SLC71A1, PPP1R18, HTD2, MAEA, CSRP1, ZC3HAV1, DGCR8, SREBF1, CCNL2, MTMR3, TOP1, ARL2, NDE1, PIH1D1, RPS28, RPL19, C11orf24, RBKS, C1orf56, AFF3, XAB2, ESYT1, ANKRD37, SLC2A13, COQ4, SF3B3, TBCCD1, GGA3, RHOA, ARHGEF2, SERINC1, PGD, ATF5, BRD2, NOCT, RPS11, RAP1B, ENOSF1, NDUFA6, MAML2, SCYL1, VTI1B, SELENOI, EWSR1, RPS18, RRN3, INO80B, CEACAM21, H4C4, SNX29, COX7C, CD37, HBA1, ITPRIP, TARBP2, PTK2B, DUSP12, NEDD8, RHOG, AMZ2, COA8, GRAMD1A, MEX3B, RETREG3, RTEL1, PHLDB3, MDP1, ZNF84, LTBR, RNF24, CENPV, SDR39U1, CHCHD2, FMC1, VIM, TCEA1, OGDH, CRTAP, ATF4, UBAP1, ATF3, BCL7B, HPCAL1, SIGMAR1, POLG, SLC25A40, SGSH, HAGH, IFITM2, AQP3, RPL24, MCRS1, ARID2, CIRBP, SIDT1, WBP1, PPM1D, SELPLG, TVP23B, SLC7A5, VWA8, USP10, ITGA5, CA5B, MANBA, LOC102724023, GLI4, SUB1, HDHD5, LRRC41, NMT1, SUMF1, BAMBI, FBXL14, PITPNM2, SF1, FXN, DUSP2, DNAJC7, KDM5C, SRSF2, KATNIP, RNF145, SNX20, MGAT1, KLHL11, CHMP4A, BNIP3L, TAFAZZIN, RPL38, CALM1, AVL9, CMTM3, POLR1A, SLC39A3, RPS25, FUCA2, ANTKMT, CD46, ZNF160, HERC2, EDEM3, H3C12, SNX3, FASTK, SMARCB1, BBLN, MAP4K2, SLC25A3, DNAAF2, EVI2A, PPP6R2, KIAA1191, TTBK2, SRPRA, IL17RA, ABCB7, GNG10, NSUN5, RCSD1, FTSJ1, NT5C, SLC35B2, PTDSS1, SLC25A1, TP53BP1, ARHGEF3, LMNB1, STX10, TNFAIP3, ATG7, PNP, VHL, ARHGEF18, DBNDD2, HDLBP, MOB3A, BBS9, ALG1, ILK, KDM6B, SEC61A1, RAP1GDS1, MRTFA, GAPDH, P2RY8, EMG1, PHC3, ATP6V0B, IMPDH2, TADA1, FBRS, DDA1, SEC24C, PLCB2, RPS10, GPHN, RFX3, IFNGR2, ERCC3, GIMAP5, C8orf88, SUMO1, SLC2A3, NRBP1, C1RL, ANAPC1, IKBKG, CSDE1, TMEM63B, TYW1, NR1H2, DOCK8, RALGAPB, CENPT, FLII, MOV10, PMF1, USP42, PCM1, PKN1, DDIT3, POMP, ATP5F1D, NLRC5, ANXA11, TRABD, QPRT, GATD3, ILKAP, UCK2, TMEM179B, ZNF76, NDUFB8, ATP1A1, PGGHG, RASAL3, ZFP90, MPPE1, R3HDM4, GOLPH3, CPXM1, RPS23, C5orf22, CRKL, TFIP11, NFKBIZ, TRA2B, HSPA1A, H4C2, SH2D2A, SLC25A39, CRLF3, MAP7D1, DENND4C, EIF3E, YIF1B, FIS1, LIN52, WASF2, EEF1B2, RPS15A, RPL26, TRIM28, GET4, CSTF2, RPS6KA4, KARS1, TMEM191C, TBCK, AP3M1, TRMT1, MTA2, H2AC15, TYK2, RPS24, EMC6, PIP4K2C, DEF6, MRPL16, FARS2, ECHDC2, SNRPC, COG3, LAIR1, S1PR1, MRFAP1L1, RGS14, STRADA, INTS3, SH2D3C, STN1, EIF2AK3, CLASP1, RALA, C1QTNF4, NELFA, COPG1, GPATCH3, WRAP73, GOSR2, HNRNPA1L2, ELL3, SNRPD2, GLMP, EHMT1, MARCHF3, PEX6, TJAP1, MARCKSL1, NUDT4, PLEKHG1, KRI1, COX7B, FLNA, RC3H2, SPG21, GTF3C1, FBXW11, IKBIP, TM9SF1, SAP130, EIF4G2, MIA2, METAP1, LRRC75A, DPP7, PIGT, EIF5A, NPM1, NICOL1, COX5A, SRRT, HMGB2, RPS13, RNF44, EEPD1, H2BC3, SYNC, AK2, FAM184B, ATG5, MRPL1, TAP1, RIC8A, VPS26C, PLAA, SNX1, C2CD3, PSPH, RBCK1, HLA-DRB1, CRYL1, PSMB10, HNRNPA1L3, ISG15, FARSA, TRNT1, RSAD1, TBC1D5, CD82, SMU1, MSRA, ARHGEF1, MYO15B, ITGAL, SCMH1, ATG4D, EEFSEC, CORO1B, MRPL17, MON2, SAT2, NOTCH2, CSNK2B, ORC5, DIP2B, PLCXD2, WARS1, NAP1L1, MRPL38, ZNF385A, ZNF410, SPTLC1, MAP4K1, EVI2B, DCBLD2, COMT, SEPTIN9, PAPSS1, FGFR1OP2, RNF144A, PARVG, ISY1, RPL41, LTBP3, CNBP, DAPK1, SLC25A20, MPV17, SGF29, ACAD11, CS, HNRNPUL1, FKBP4, ADAT3, NPTN, ARHGEF9, TMC8, SH3BP1, ID2, SDHAF2, BORCS7, GSPT1, CLPTM1, ZNF749, EIF4A1, AREL1, SYVN1, LCMT1, TBC1D14, SEC24D, BCCIP, CLK2, CDC14A, SNAP23, PROSER1, CYB5R3, KXD1, H3C7, AGK, RNF138, MCM3AP, CABIN1, HNRNPU, PABPC4, EXOSC10, UBE2V1, SCAMP2, CHRFAM7A, PMM1, CLTB, RBM42, NSUN2, YKT6, ATG16L2, POLE, AKIP1, MSH5, ZNF384, RPL10, SOD2, MICAL1, PPIA, CYP51A1, TOMM40, NR2F6, UBA7, COPS7A, SKAP1, MAP3K4, MED24, TRANK1, EIF4A2, NUDT22, POLB, NGDN, USP39, SERP1, HECTD3, EEF1G, PLXNB2, SFPQ, TMEM109, WASL, HIP1R, ZNF580, NOD1, BCL2L1, PDCD2, TBC1D9B, ASCC2, SUFU, PDE4DIP, ANAPC2, CHD2, ACTG1, CCND3, MZT2A, PPP1R35, MRPL41, CYBC1, ARAF, TLE5, RBL2, STK38, TMEM175, POLDIP2, TCIRG1, UBE2G2, ETV6, NEK1, NSF, RPL18A, H2BC5, MED27, XPNPEP1, BLCAP, CDC42EP3, EXOC4, DPF2, PPP2R5C, ZNF771, CRY2, SELENOO, ANAPC11, CERS4, RBM4B, TSEN34, MAPKBP1, TMEM62, EFTUD2, PFKL
Column: DataSheet3.csv--Biased_Genes

Genes (568): C8orf88, ATG16L2, SMIM7, INO80E, HNRNPA1L2, RPL35A, COMMD7, PITPNC1, ZFP36, TMEM35B, IL2RG, CNPY2, RPL4, RPL15, GPI, DDT, RHOA, PGD, RIC1, TAF15, RPS21, TRAPPC5, ANAPC11, UCP2, MBNL2, DCXR, FNBP1, CS, AUP1, TAGLN2, SLBP, PSMB10, EIF3E, BACC1, LAMTOR4, EVI2B, NAA10, RDH14, CALHM6, ZFP36L2, PNMA1, B4GALT1, MAN2B1, ACTG1, COX8A, SRP19, TMA7, PAGR1, ARF5, RCN2, MAPRE2, RPL35, EEF1G, NDUFB11, CTSD, HLA-DRB5, RNASEK, RPL31, PHB2, CSK, CDC42, ETFB, RPL37, KRTCAP2, RPL41, RAB1B, DBNDD2, RNF181, AGGF1, CXCR4, CDK17, TMSB10, OST4, TKT, NEDD8, POLR2L, FIS1, RPL9, FAM110A, RPS15A, CUX1, SSH2, HSPA8, DHRS4, PFN1, TMSB4X, NDUFB2, OAZ1, PPP1R15A, ATP5PO, PSMB7, PAM16, NDUFA1, SEPTIN7, RAC2, FTH1, SPI1, ARL6IP1, MAFF, ATP5F1D, CBLB, PSMA4, MATR3, PGLS, NDUFA13, ENO1, COX5A, CSNK2B, C1QBP, GNG2, HNRNPH2, EPN1, PCLAF, COX5B, SHISA5, RPS18, SELENOH, CD3D, ARPC4, MARCHF3, VKORC1, PARL, RAP1B, VCP, BTG1, ATP5ME, ATP5MG, RPL34, DUSP1, RHOB, LYSMD2, WBP1, BBLN, CKLF, MTCH1, EMD, NDUFA7, RNF10, PDCD2, SLC25A25, IGFBP7, TMC8, NME2, RPL37A, EEF2, ERN1, TCEAL8, ROMO1, CD74, PLCG1, GAPDH, KCNA3, COMMD6, UBB, CCNI, PRELID1, TBCA, SARAF, SF3A1, HMGN4, RPS8, DUSP2, BLOC1S1, ARL5A, AKIRIN2, COPE, UQCR10, PFDN5, PSMA6, PELI1, RPL38, MRPL38, MIF, UQCRHL, TCIRG1, PABPC4, COX6C, RPL7, MTDH, QPRT, LOC102724023, RAD50, STK17B, MRPL12, DDX39B, RBM4B, DDTL, RBKS, DHRS4L2, TIMP3, DNAJC1, ACAP2, RPS16, EIF3J, PPP2R1A, EPC1, NDUFC2, TMEM160, ACTB, HIGD2A, ST3GAL1, RPS7, TMUB1, NOP53, RPS23, CHD2, ABHD12, BAG6, NGRN, RC3H1, PTPRCAP, TLE4, TPGS1, RNF138, NR4A1, SMAP1, IL17RA, COX6B1, MKKS, GNG10, B2M, PPP3CC, RPL17, ECH1, SNRPB2, RPL30, RPS12, FAU, RPS14, RPS17, UBAP1, RACK1, PPIB, CBX3, RNASEH2A, POLR2J, GLUD1, HBA1, ATP5MJ, NACA, ZFAND3, SDHD, HNRNPM, UQCR11, SF3A2, NMT1, GUK1, RPS2, DONSON, RPL32, UQCRQ, RPS29, KRT10, RPL12, MICOS10, ARPC1A, LENG8, CYBA, RPS9, RPL8, C18orf32, SYNGR2, HSPA1A, GPX1, KDM6A, PRORP, SERPINA1, BCKDHA, ANO6, RPL36, GRINA, FLT3LG, UBAC2, FBXL5, RPLP1, AFG3L2, RPP21, H1-10, NUCB1, RAB24, RTF1, IFITM1, SQSTM1, LRRC47, ZNF10, MCUR1, PPIA, RPL23, ARHGEF1, ATP5MC2, CD3E, TMEM258, WASHC1, RPL39, KDELR1, ARPC1B, NSF, FDX1, PSMA2, SERF2, PSMA1, TRIR, GNPTG, AP2A1, CDK16, IFITM3, EIF5A, PPM1D, RAB5C, HBG2, EEF1E1, RPS13, HBG1, ZNF580, DAZAP2, RPL10A, TPT1, TOMM40, ZFP36L1, EVI2A, LMBRD1, LIME1, ANTKMT, POLD4, HNRNPA1L3, RNF149, RPS25, CRY1, RPL29, CLASRP, IFITM2, ZFAND5, RNF44, NDUFA11, GMDS, HES1, CALM2, ABHD16A, HIGD1A, RPL19, HLA-C, HES4, CYP51A1, HDAC7, CDK2AP2, MRPS24, BANF1, DNAJB1, FTL, MAF1, AKIRIN1, PNRC1, H4C3, PPDPF, UQCRB, RGCC, MRPL23, ZAP70, CHCHD10, BAG1, GDI1, HNRNPU, IER3IP1, SLC71A1, COMMD3, GNG5, SESN1, RPS10, GPX4, RPL23A, SNRPA, TTR, GET4, LLPH, GSTM2, GSTM1, POLR2J3, RBIS, MORF4L1, RPL13A, VPS26B, PABPC1, RPLP0, EEF1B2, SEPTIN9, CD6, OVCA2, DIABLO, RPL26, AKR7A2, SCAND1, MZT2A, SNRPN, MZT2B, DYNC1I2, CRIP1, YWHAZ, CPSF7, SNRPD2, AIF1, SH3BP5, DAPK1, PDLIM5, SNRPE, SF1, NDUFS7, COX7A2, GNB2, DPH1, PCBP1, ALDOA, FYRD1, H2AX, RHOC, SLC25A6, RPS6, PSENEN, UBL5, TNFAIP3, FPGS, GABARAP, RPS15, COX16, VAT1, RPL14, GPBP1, BABAM1, TNFRSF10D, MTG1, SEPHS2, ARHGAP9, FXYD5, RPL36A, SDF4, EIF4A2, LCP2, RPN1, HAUS4, NAP1L1, COX7C, C12orf57, DDOST, EBPL, AHCY, ARHGAP4, SOCS1, RIN3, CHCHD2, TOMM5, NME1, VIM, NDUFB9, SLC25A5, C11orf98, MYH9, CNN2, EMC8, USP4, CRTAP, HBA2, ATP5MF, RELB, FLI1, NDUFB8, TMBIM4, COX4I1, RPL13, CIAO2A, RBMX, UVRAG, P2RY8, ELOVL5, NDUFA3, RPL3, ZNF90, ITPRIP, NDUFB1, CSDE1, UBA52, WDR83OS, NDUFA9, ATP6V0C, CITED2, CHMP4A, MACF1, OXA1L, RPL28, PCBP2, SEC61G, ELOB, HPCAL1, ARHGAP17, CHIC2, IGF2, SH3BGRL3, NICOL1, EEF1A1, HSF1, ARHGEF7, ZYX, PTMA, ZGPAT, RPS20, PSIP1, HSPA1B, MAPK8IP3, RPL18A, DCTN1, SNF8, YBX1, RPL27, RPL18, RPL11, RPS11, RPS4X, TCF7, H2BC12, RPL7A, PNPLA2, CNBP, PLSCR3, RPLP2, FLNA, ATP5F1E, PMF1, OTUB1, TNFRSF14, A1BG, RPL21, SNRPD3, GOLPH3, CLEC2D, SERPING1, GGPS1, NHERF1, GRSF1, HNRNPA1, PHF14, GRK2, RPS26, CFL1, SKP1, JUN, RPS27, IFI16, CD99, PPP6R2, NAMPT, MANBA, TMEM165, MRTFA, SLC7A6, OGT, SND1, CENPV, RPL27A, BSCL2, MON2, RPS19, RPS28, VAMP2, HMGA1, NAPA, EMG1, SNX3, ARHGDIB, ATP5MC3, ZNF410
Column: DataSheet1.csv--Biased_Genes

Genes (811): GPCPD1, FTL, HNRNPM, HNRNPH2, IL17RA, DYM, MTDH, CDC37, PSMA6, PAPSS1, RPS28, TBCA, TSNAX, XPO4, EDC4, IFNGR2, DBNDD2, AGPAT5, CALR, COX16, FRG1, FXYD5, WASHC1, NDE1, RPL28, BTG1, USF1, MAFF, BLOC1S1, MAT2B, SUB1, TMBIM4, ZNF66, SCARB1, HLA-C, KTN1, TRPC4AP, SEPTIN9, SSH2, IFITM2, RTN4, NOP53, RPLP2, TARDBP, RC3H1, SND1, PMM2, RBIS, PLEC, RPL13A, MAN2B1, NFATC2, NACA, MARCHF3, CSNK2B, GGPS1, SELENOH, NPEPPS, CCZ1, PELI1, HIGD1A, TIMP3, TCEAL8, MTG1, RPL12, DPYD, PDCD6IP, TMEM160, RPS11, SMPD4, N4BP2L2, RHOB, MRPL12, RPL23A, CYFIP2, DNAJB1, SLC25A6, DOCK8, PLCB2, RPS19, YWHAB, NEK7, MRPL23, RPS20, LMBRD1, DDT, PCIF1, CIAO1, HNRNPA1L2, MYL6, ARHGEF7, PFN1, PSMB10, PNMA1, NUMA1, GNG2, PPP6R2, CDK2AP2, ABCA1, FAM13B, DGKA, C1orf56, RNPC3, SF3B4, EIF2S2, RPL15, C1QTNF4, METTL26, ZNF384, DIABLO, CBX3, GET4, ATG16L2, P2RY8, H2AC16, H2AC19, TMSB4X, RELL1, OVCA2, RAPGEF6, LYSMD2, VAMP2, CHCHD10, CTNNBIP1, TRIR, TCIRG1, NUP98, LIMD2, RBM7, HEXA, ATP5MC3, HMGN4, RPL37A, UQCRB, PRP4K, SEC13, SOD2, HMGN2, CHMP4A, RPLP0, RPS2, TMA7, RPL10A, SYNGR2, YBX1, NAP1L1, DHX36, NGRN, HAUS4, CRTAP, EHBP1L1, ARL6IP1, MKKS, FTH1, H2AX, SNRPE, API5, TYMP, HBA2, VCP, PHF14, SPI1, PCBP1, PDK3, MYO15B, SLBP, RPL13, NUCB1, IER3IP1, BAMBI, PREP, MANBA, EEF1E1, BACH2, PSMA2, LIME1, SDR39U1, WIPI2, USP4, FBXL5, AGGF1, MON2, GAPDH, TRAF7, SAC3D1, MTA2, ZFP36L1, ACTG1, ZNF580, TRPT1, ACAP2, CD3E, RPL27A, TRAPPC5, DDX39B, TOMM5, ATP5PO, RPL36, IGF2, AP1B1, SLC12A7, ABHD14A, PTPRCAP, RAB5C, PPP2R1A, NHERF1, RNF167, AIF1, SERF2, KDELR1, TTC39C, RBMX, LOC102724023, GMDS, HTD2, PDF, EDEM3, ZGPAT, ARHGDIB, EIF3E, HSF1, TCF7, UQCRHL, NAPA, MAPK8IP3, EIF3J, CRY1, HSPA1B, TM9SF1, CLEC16A, MTFP1, RPL39, TNFRSF10D, CLTB, VPS26B, CD59, MZT2A, NBPF15, MTR, RPS23, TMEM131L, FLT3LG, POLR2E, CTSD, DHRS4L2, RALY, SKP1, UGP2, PSMA1, GPI, EIF3F, ERN1, NR4A1, RAB24, DAP, PRORP, RPL26, BACC1, RPS15, SDHD, FLNA, SNRPA, STT3A, RTF1, OAZ1, CHURC1, ZNF10, MORF4L1, C8orf88, CD63, CUX1, HARS2, CHD2, ARL5A, POLR2J, MICAL1, TRANK1, EMG1, BRWD1, CAPN7, HLA-DRB5, COMMD3, PTPRK, HSPA1A, PABPC4, SDHAF2, DCTN4, FLII, TCF12, RPS21, HNRNPU, UBAC2, EPN1, BAG6, FNBP1, GABARAP, PNRC1, EEF2, PSMB7, EVI2B, WBP1, RSRC2, NOP2, YWHAZ, RAB11B, PPM1D, NUCLEOLIN, HSD17B11, PMF1, SF3A2, RPL3, CIAO2A, ATXN2L, TAGLN2, PIKFYVE, BRD2, SNX3, HBA1, ALDOA, C12orf57, ATP5F1E, CSDE1, PPDPF, DDTL, PPIB, MICOS10, DNAJC1, RPL18, AQP3, NMT1, GNG10, SMIM7, RPS10, ZFP36, RPP21, ARPC1A, ACTB, RDH14, CYBA, SEPHS2, RPS6, ZYX, CLASRP, HSPA4, HM13, RPL38, NME2, NCF1, AKIRIN1, SLC7A6, FYRD1, SEPTIN2, SLC39A3, FXN, HIGD2A, RBKS, SNRPD2, TMUB1, EPC1, SH3BGRL3, ATP5MJ, RPL19, MZT2B, TLE4, TYK2, RPL22L1, LMBR1, RPL35, PPIA, RPS18, UBA52, RPL41, CRTC2, CALM2, FAU, RPS9, RASAL3, CS, HBG2, EMD, RNF44, MEA1, RAC2, POLR2J3, LRCH1, SMNDC1, SEPTIN7, ATP2A3, CITED2, PHB2, SPSB3, ATP5F1D, RCN2, MDP1, ZFAND3, PSENEN, SNRPD3, RNASEK, ARHGAP4, DDOST, FAM110A, PNP, GOLPH3, NME1, GLUD1, DYNC1I2, FLI1, COMMD7, GNB2, ARPC4, PYCR2, NHSL2, INAFM1, VAT1, SCMH1, ATP6V0C, PDCD2, DNAJC4, GDI1, COPE, DUSP2, B4GALT1, ARF5, IFITM1, KDM5B, HNRNPA1L3, TUBA1C, CYP51A1, NDUFA13, VKORC1, COX7C, RPS16, TMEM165, ZNF90, BBLN, DEDD, CNBP, TOR1B, KCNA3, PMS2, EMC8, FPGS, FDX1, UCP2, PRPF8, CDK16, RELB, ATP5ME, CCDC117, FKBP1C, HES1, PCBP2, SMG5, LCP2, SRP19, TMC8, ERCC5, COX5A, VIM, ODC1, ECH1, TSPAN5, MRTFA, AKIRIN2, RNF10, EIF5A, MLF2, QRICH1, HNRNPC, PLCG1, DELE1, RBM4B, RWDD3, RP9, BTAF1, DPH1, B3GNT2, SIDT1, COX6A1, LMNB1, UBE2F, SQSTM1, AUP1, SMG1, SHISA5, TMEM135, GRSF1, CXCR4, RPL31, NREP, SARAF, OGT, SAMTOR, ZFP36L2, ZNF410, ARAP1, CLIC1, CD6, TMEM259, PAM16, GSTM1, RPN1, HES4, H4C3, RPL27, WDR83OS, RPS8, BCKDHA, MAP3K8, ATP5MK, B2M, EIF4A1, TASP1, HPCAL1, SELENOW, ANKRD10, CALHM6, RAD50, RPL7, DCAF8, PRELID1, EIF4EBP3, IFITM3, RPL21, PXN, KDM4C, DNAJC25-GNG10, GMIP, CD38, RPL36A, NDUFA11, QPRT, SLC71A1, PABPC1, RHOC, TPT1, ZC3H11A, ZNF800, RNF40, ACYP2, PPAN, ARPC3, CWF19L2, CCNT1, CDK2AP1, RPLP1, HLA-DRB1, RPS7, ARPC1B, RPS17, ATP5MC2, MAN1A2, DLST, C18orf32, HSPA8, MIF, RPL8, PGD, ZFAND5, RPL17, PTMA, ROMO1, RNF149, CNN2, SLC25A3, BABAM1, CD74, HBB, AFG3L2, SYNC, DAPK1, PPP1R15A, GPX1, TNFSF13, AP2A1, HNRNPA1, ESD, ARRDC2, TOMM20, MYH9, PNPLA2, SLC7A5, NDUFA7, S100A8, RAVER1, HNRNPD, ATG9A, RPL23, PTDSS1, HBG1, MBNL2, RUNX1, DUSP1, WAS, C1QBP, MAF1, FBXL14, TIMM23, GNG5, PER1, RELCH, LENG8, HDAC7, SLC44A2, CDK17, WSB1, RPS14, EEF1G, PIM3, KDM6A, DENND4C, TRA2B, TPGS1, CBLB, CCNI, CD99, SPG21, TGFBR2, ABHD18, YIF1B, RPS12, ZNF749, ELOVL5, POMP, NDUFB1, LLPH, SESN1, POLD4, ACADVL, H3C10, ABHD12, ADIPOR1, SERBP1, SASH3, NDUFC2, MRPL38, GLA, RPL30, EIF4H, ZBED6, TAF15, SH3TC1, MRPS24, DONSON, TSPAN3, GSTM2, RPL9, EEF1B2, CKLF, DIP2B, TNFAIP3, PARL, JUP, ATF4, SIGIRR, SYK, HGS, TTC7A, NDUFB8, RASA3, ARRB2, ZNG1B, RPL29, DCTN1, RPS15A, SF3B1, ARHGAP17, RNF145, SOCS1, CUL4A, TOMM40, CYB5R3, NUP58, ABHD16A, MAPRE2, ATP5MG, SNF8, CENPV, NBPF26, PGLS, ZNF490, SHMT2, RNF138, BSCL2, SLC25A25, ANAPC11, RPL4, GNS, RPS29, UBB, PPP2CA, USP22, UBE2J1, PCLAF, RAP1B, BAG1, SNRPN, BANF1, ATP8A1, RHOA, RPS13, WDR1, RPS27, MCUR1, GPBP1, SLC2A3, MXD1, ALKBH6, LRRC47, NEDD8, PI4KB, NICOL1, SF3A1, EIF3K, DAZAP2, ETFB, CLN5, ZAP70, IGFBP7, HCFC1R1, SIPA1, MATR3, ITK, POLR2A, HNRNPL, RPL37, SDF4, AP1M1, AMBRA1, CNPY2, PSIP1, NACA2, FAM184B, RPS25, RGCC, PLSCR3, SLC38A10, RPTOR, PET100, FLOT2, OXA1L, RPL7A, NDUFA9, YME1L1, UQCR11, PGAM1, HAUS7, HMGB2, H2BC7, CPSF7, R3HDM4, ADORA2A, UBE2D2, IFFO1, PLA2G12A, COX7A2, GNPTG, OTUB1, EBPL, SREBF2, RPL34, COX7B, TMEM35B, CCDC124, EEF1A1, GTF2IRD2B, NAA10, KRTCAP2, NDUFV1, POLB, GRAPL, RNASEH2A, RAB1B, DCTN6, GOPC, PLAA, RPS26, MED15, GRINA, AKR7A2, SLC25A5, SF1, SERP1, DHRS4, OSBPL5, IL2RG, ATP2B4, RPS4X, APH1A, BLOC1S4, ANO6, INO80E, PAGR1, RPL14, ARHGEF1, RIC1, RASL11A, GRK2, IFI16, H2BC12, CHCHD2, PRRC2A, ANTKMT, KRT10, SLC25A33, C11orf98, SMARCE1, PSMA4, EVI2A, ARHGAP9, RTL8C
Column: DataSheet2.csv--Biased_Genes

Paper: PMC13687029
